Gene lists read by software from the paper's tables and supplementary files (Rummagene). Names were converted to human gene symbols, whatever the organism studied; row order is not kept.

Genes (8): CHEK1 CCDC18 ADGRB3 TNR KIF18A KIF2C S100A11 MSR1
Column: v1.xml-Table_1-Unnamed_0

Paper: PMC9017538
